Paper: PMC12605650
Source: Rummagene, which extracts columns of genes from supplementary tables. Genes are given as human symbols even where the study used another organism, and not in the table's order.

Column: tcr-14-10-7311.nxml-Table_2-Gene
Genes (8): CCL23 CGA GKN1 HGF S100G TGFA TRH VIP

Column: tcr-14-10-7311.nxml-Table_3-Gene
Genes (5): CCL23 CGA GKN1 S100G TGFA
